Paper: PMC13732933
Source: Rummagene, which extracts columns of genes from supplementary tables. Genes are given as human symbols even where the study used another organism, and not in the table's order.

Column: 12575_2026_357_MOESM3_ESM.pdf-0-Unnamed_87
Genes (5): PC FTL GPX4 FTH1 SLC7A11
